Source: Rummagene, which extracts columns of genes from supplementary tables. Genes are given as human symbols even where the study used another organism, and not in the table's order.

Genes (14): ADARB1, CALB1, CCK, CUX2, FOXP2, GAD1, GPC5, LHX6, LMO3, NPY, PCP4, PVALB, RORB, SST
Column: 41467_2025_60328_MOESM1_ESM.pdf-2-Unnamed_0

Genes (34): ADARB1, APP, CALB1, CCK, CD68, CDH9, COL5A2, CUX2, FOXP2, GAD1, GFAP, GPC5, LHX6, LMO4, MAP2, NDNF, NPY, NR4A2, NTNG2, OLIG2, PCP4, PLP1, PRSS12, PVALB, RELN, ROBO3, RORB, RPRML, S100B, SST, THEMIS, TLE4, TOX, VIP
Column: 41467_2025_60328_MOESM1_ESM.pdf-18-Unnamed_0

Genes (23): ADARB1, APP, CALB1, CCK, CD68, CUX2, FOXP2, GAD1, GFAP, GPC5, LHX6, LMO3, MAP2, NPY, NTNG2, OLIG2, PCP4, PLP1, PVALB, RORB, S100B, SST, VIP
Column: 41467_2025_60328_MOESM1_ESM.pdf-19-Antibody

Genes (12): ADARB1, CALB1, CUX2, FOXP2, GAD1, GPC5, LMO3, NPY, PCP4, RORB, SST, VIP
Column: 41467_2025_60328_MOESM1_ESM.pdf-21-IMC_cluster_label

Paper: PMC12137956
